Paper: PMC4806466
Gene lists read by software from the paper's tables and supplementary files (Rummagene). Names were converted to human gene symbols, whatever the organism studied; row order is not kept.

Column: 13058_2016_Article_694.nxml--Gene_symbol
Caption: FC-IBC0**2**  Genes dysregulated in FC-IBC02 cells by CEP-37440IFI27IFI6IFI35IRF7CCL5IL32IL23AOAS2OAS3OAS1MX1ISG15BIKKDRLAMP3CMPK2KLHL38EFR3BKRT75GNG11PLAURHLA-BNPAS2HLA-B|HLA-CTAP1USP18|USP41FNDC1CD74PSMB9BHLHE41DLX2DUSP5PHLA-J|HLA-AOR2M1P|OR2M7FMO2RGS5TFCABP7LZTFL1ATCAYEYA4SMYD1TNMD
Genes (38): RGS5 IFI35 EFR3B DLX2 KRT75 TF GNG11 ISG15 NPAS2 LAMP3 FMO2 LZTFL1 KLHL38 OAS1 HLA-B OAS2 BHLHE41 FNDC1 KDR OAS3 PLAUR IL23A CABP7 IFI27 CD74 SMYD1 MX1 CMPK2 CCL5 IRF7 TAP1 BIK EYA4 IFI6 PSMB9 IL32 ATCAY TNMD
